Gene lists read by software from the paper's tables and supplementary files (Rummagene). Names were converted to human gene symbols, whatever the organism studied; row order is not kept.

Genes (36): ADSL ALDH5A1 ARX ATP1A3 CACNA1A CDKL5 COL4A1 COQ4 DEPDC5 DNM1 FOXG1 GLI2 KCNA2 KCNQ2 KCNQ3 KCNT1 KMT2A LARP7 MMUT NF1 NSD1 PRRT2 RARS2 SCN1A SCN2A SCN3A SCN4A SCN8A SIK1 SLC19A3 SLC2A1 SMC1A SYNGAP1 TPP1 TSC1 TSC2
Column: Table2.XLSX-Sheet1-Unnamed_5
Caption: Click here for additional data file

Genes (408): AASDH ABCA2 ACACA ACADSB ACAT1 ACIN1 ACMSD ACOT7 ACOT8 ACSF2 ACSL3 ACSL6 ADA ADH7 ADIPOQ ADIPOR1 ADIPOR2 ADPRS AGXT2 AHCY AHR AK1 AK2 AKR1A1 AKT1 AKT2 AKT3 ALDH1A2 ALDH1B1 ALDH3A1 ALDH3B1 ALDH6A1 ALDH7A1 ALDOA ALDOB ALDOC ALKBH7 ALOX12 ALOX5 AMPD1 AMPD2 AMPD3 ANGPTL4 ANKRD23 ANPEP AOX1 APEX1 APOA2 APOC4 AQP3 AQP6 ARG1 ARG2 ARID5B ARNT ASIP ASZ1 ATAD3A ATAD3B ATG7 ATXN1 AWAT1 AWAT2 BAAT BHMT BHMT2 BLVRB BTN1A1 BTN2A2 CAD CALCOCO1 CASC3 CAV2 CBR1 CBS CD68 CDO1 CEP89 CFHR1 CFHR2 CFHR4 CH25H CLSTN1 CLSTN3 CMKLR1 CNEP1R1 CNOT3 CNP COQ7 CPT1A CSH1 CSH2 CTC1 CTDNEP1 CTH CUBN CUL4B CYB5R1 CYB5R2 CYB5R3 CYB5R5 CYP1A2 CYP1B1 CYP26A1 CYP26B1 CYP26C1 CYP27B1 CYP2A13 CYP2A6 CYP2C19 CYP2C8 CYP2C9 CYP2D6 CYP2E1 CYP2F1 CYP2J2 CYP2S1 CYP39A1 CYP4V2 DCTD DCXR DDX20 DECR1 DHFR DHFR2 DNPEP DPEP1 DUSP11 DUT EDF1 EIF4A3 ENHO EPHX2 EPM2A ESRRA ETHE1 FADS1 FADS2 FBP1 FGF23 FGFR3 FGFR4 FLVCR2 FMO1 FMO3 FMO4 FMO5 FOXA2 FOXO1 FPGS FTO FUOM GALK1 GATM GBA3 GCDH GCG GGH GGT1 GK GK2 GK3 GLUD1 GNMT GOT2 GPR35 GPR84 GPT GSDMB GSK3A HCRT HDLBP HELZ HIF1A HIRIP3 HJV HMGCL HNF4A HNRNPK HOGA1 HSD11B1 HSD17B11 HSD3B7 HTR1A IAPP IDH2 IMPDH1 IMPDH2 INSIG1 INSR ISX ITLN1 KDM3A KHK KYAT1 LCAT LEPR LIPC LIPK LIPM LIPN LPIN1 LPIN2 LPIN3 LRP1 LRPPRC MAEL MAGOH MAOA MAOB MAP2K1 MAPDA MARF1 MAT1A MAT2A MFN2 MLYCD MMADHC MMS19 MPV17 MT4 MTHFD1L MTHFS MTOR MTR MTRR NCDN NLRP6 NME4 NOVA1 NOVA2 NPC1L1 NR1D1 NR1D2 NR1I2 NRF1 NTS NUDT12 NUDT7 OAT ODC1 OMA1 ONECUT1 OSBP OSTN OTC PABPC1 PABPC3 PABPC4 PABPC5 PABPN1 PARP1 PARP2 PARP3 PCK1 PCK2 PDC PDE3A PDE3B PDE7B PDK1 PDK2 PDK3 PDK4 PEPD PFKL PFKM PFKP PIBF1 PIM3 PIPOX PIWIL1 PIWIL2 PIWIL3 PIWIL4 PLA2G2A PLD1 PLD2 PLIN1 PMP2 PNN PNPLA1 PNPT1 PPARA PPARGC1A PPARGC1B PPP1CA PPP1CB PPP1CC PPP1R1A PPP1R3A PPP1R3B PPP1R3D PPP1R3E PRDM16 PRDX1 PRDX2 PRKAA1 PRKAA2 PRKAB1 PRKAB2 PRKAG1 PRKAG2 PRKAG3 PRODH PRTFDC1 PTEN PTGR1 PXDN PYCR1 PYGB PYGL PYGM QRFP RAB7A RARRES2 RBBP4 RBBP7 RBM8A RDH11 RDH12 RETSAT RIPK3 RLBP1 RNPS1 RORA RPA1 RPAIN RUMY1 S100A8 S100A9 SAP18 SARDH SARNP SEC14L2 SERTAD2 SHBG SHMT1 SHMT2 SHPK SIRT1 SIRT3 SIRT4 SLC10A2 SLC11A1 SLC13A5 SLC16A1 SLC16A11 SLC20A1 SLC20A2 SLC23A1 SLC25A11 SLC25A27 SLC27A1 SLC27A2 SLC27A5 SLC38A3 SLC5A5 SLC9A1 SLC9A2 SLC9A3 SLC9A4 SLC9A5 SLC9A8 SMN1 SMN2 STAR STARD10 STEAP4 STK11 STN1 STRA6 SULT1A1 SULT1A2 SULT1E1 SULT4A1 SULT6B1 SUPV3L1 TDRD1 TDRD12 TDRD5 TDRD9 TDRKH TEN1 TFR2 THEM4 THEM5 THOP1 TNFRSF11A TNFRSF1B TPO TRARG1 TRHR TRMT2A TRPM7 TSHB TSHR TWIST2 UCP2 UCP3 UGP2 VKORC1 WT1 XPNPEP2 XYLB YME1L1 ZNF202 ZNF74
Column: Table1.XLSX-Metabolic-Symbol
Caption: Click here for additional data file

Genes (251): ABI1 ACHE ADGRL1 AGRN AMPH ANAPC2 ANPEP AP2A1 AP2A2 AP2B1 AP2M1 AP2S1 APBA1 APBA2 ARC ARF1 ARHGAP44 ARRB1 ARRB2 ATAD1 BAALC BCL2L1 BDNF BIN1 BRSK1 CABP4 CADM1 CADM2 CADPS CAMK2A CAMK2B CAMK2G CAPRIN1 CAPRIN2 CASK CBLN1 CBLN3 CBLN4 CD47 CDC20 CDH10 CDH12 CDH18 CDH2 CDH7 CDH8 CDK5 CHL1 CHST10 CLCN3 CLN3 CLTA CLTB CLTC COLQ CPLX1 CPLX2 CPLX3 CPLX4 CPNE6 CSNK1D CSNK1G1 CSNK1G2 CSNK1G3 CTNND2 DAGLA DAGLB DBH DENND1A DLG2 DLG3 DLG4 DLGAP1 DMD DMPK DMXL2 DNM1 DNM1L DTNA DTNBP1 DYSF EGR1 EPHA4 EPHA5 FBXO45 FER FRMPD4 FYN GABBR1 GABBR2 GABRR1 GOT1 GRIA1 GRIA2 GRIA3 GRIA4 GRIK3 GRIN1 GRIN2B GRM2 GRM5 GUCY2D HMGN3 HOMER1 ITSN1 KCNN1 KCNN2 KCNN3 KCNQ2 KCNQ3 KIF1A KIF3A KLK8 LGI1 LIN7A LIN7B LIN7C LRRC4 LRRC4B LRRC7 MAGI2 MEF2A MEF2C MFF MINK1 MPDZ MPST MUSK MYCBPAP NCS1 NETO1 NETO2 NEURL1 NEUROD2 NLGN1 NLGN2 NLGN3 NPTN NPTX1 NPTX2 NPTXR NRG1 NRGN NRXN1 NTNG1 NTNG2 NTRK2 OPHN1 OTOF P2RX1 P2RX2 P2RX7 PACSIN1 PALM PCDH1 PCDH7 PCDH8 PCDH9 PCLO PICK1 PIP5K1C PLCL1 PLK2 PPEF2 PPP1CA PPP1CB PPP1CC PPP1R9B PRKCE PRKCG PRNP PSMC3IP PTPN5 PXK RAB15 RAB3A RAB3GAP1 RAB3GAP2 RAB3IL1 RASGRF2 RGS7 RIMBP2 RIMS1 RIMS3 RIMS4 ROCK2 RPH3A RUSC1 RYR3 SCRIB SERPINI1 SEZ6 SH3GL2 SHANK1 SHANK2 SHANK3 SHISA9 SIAH1 SIAH2 SIRPA SLC17A5 SLC17A6 SLC17A7 SLC17A8 SLC17A9 SLC18A2 SLC18A3 SLC1A1 SLC1A2 SLC1A3 SLC30A3 SLC32A1 SLC38A3 SLC6A4 SNAP25 SNAPIN SNCA SNCB SNCG STX1A STX1B STX3 STX4 STX8 STXBP1 SYN1 SYN2 SYN3 SYNGAP1 SYNGR1 SYNPO SYNPR SYP SYT1 SYT2 SYT3 SYT5 SYT7 TNC TNK2 TRIM9 TSPYL2 UNC13A UNC13B UNC13C USP14 VAMP1 VAMP2 ZDHHC23 ZDHHC3 ZDHHC7
Column: Table1.XLSX-Synaptic-Symbol
Caption: Click here for additional data file

Genes (810): ACKR3 ACOT7 ACVR1B ADAM19 ADCY1 AHR AHRR AIRE AK6 AKAP1 AKAP10 AKAP11 AKAP12 AKAP13 AKAP14 AKAP19 AKAP3 AKAP4 AKAP5 AKAP6 AKAP7 AKAP8 AKAP8L AKAP9 AKT1 AKT2 AKT3 ANKLE2 ANKRD28 ANKRD44 ANKRD52 ANPEP AR ARFGEF1 ARFGEF2 ARHGAP35 ARID4B ARID5B ARRB1 ASH2L ATMIN ATXN3 ATXN7L3 AURKA AXL BARX1 BARX2 BASP1 BATF BCKDK BCOR BEX2 BRCA1 BRD7 BTK CACNA1C CACNA2D1 CACNA2D2 CACNA2D3 CACNB1 CACNB2 CACNB3 CACNB4 CACNG1 CACNG2 CACNG3 CACTIN CALCOCO1 CAP2 CAPG CAPNS1 CARD8 CARM1 CASP1 CASP3 CASP7 CBLC CBX4 CCAR1 CCDC39 CCDC40 CCNB3 CCNC CCND1 CCND2 CCND3 CCNT1 CCNT2 CCNY CD2AP CD46 CDC42EP3 CDK5 CDK5R1 CDK5RAP2 CDK8 CDK9 CDX2 CDX4 CEBPA CEBPB CEBPG CENPF CH25H CHCHD3 CHD1 CHD2 CHD9 CHST15 CIB1 CIITA CITED1 CLC CLK1 CLK2 CLK3 CLK4 CLPB CLU CNBP CNPY2 COX7A2L CPD CPN2 CREB3 CREB3L2 CREB3L4 CREBL2 CRLF1 CSF1R CSNK2A1 CSNK2A2 CSRNP1 CSRNP2 CSRNP3 CTCF CTCFL CTLA4 CTNNB1 CUX1 CUX2 CXCR5 DAB2IP DBF4 DBF4B DBP DBX1 DBX2 DCAF1 DDI2 DDIT3 DDX11 DHX58 DLX1 DLX2 DLX3 DLX4 DLX5 DLX6 DMWD DNMT3A DNMT3B DNMT3L DPH7 DPM2 DRC1 DRC2 DUX1 DUX4 DUX5 DUXA EGFR EGR1 EGR2 ELAVL1 ELAVL2 ELAVL3 ELAVL4 ELK3 ELOA ELOA2 ELOB ELOC EMX2 ENDOV ENY2 EOMES EPAS1 ERBB4 ERC1 ESF1 ESRP1 ESRP2 ETS2 ETV5 EZH2 FCGR2B FCGR2C FCRL2 FIG4 FIGLA FLT1 FLT4 FOS FOSL1 FOSL2 FOXA1 FOXA2 FOXA3 FOXC1 FOXC2 FOXD3 FOXF1 FOXH1 FOXI1 FOXJ1 FOXM1 FRS2 GABPA GABPB1 GABPB2 GATA1 GATA3 GATA4 GATA5 GATA6 GCKR GEM GFI1 GFI1B GLI1 GLI2 GLIS2 GLMP GMPPA GNL1 GPER1 GREB1 HAND1 HAND2 HCK HDAC4 HDAC5 HECA HHEX HIF1A HINFP HIVEP1 HIVEP3 HLX HMGA2 HMGB2 HNF1A HNF1B HNF4A HNRNPL HOXA1 HOXA10 HOXA11 HOXA13 HOXA2 HOXA3 HOXA4 HOXA5 HOXA6 HOXA7 HOXA9 HOXB1 HOXB13 HOXB2 HOXB3 HOXB4 HOXB5 HOXB6 HOXB7 HOXB8 HOXB9 HOXC10 HOXC11 HOXC12 HOXC4 HOXC5 HOXC6 HOXC8 HOXC9 HOXD1 HOXD10 HOXD11 HOXD12 HOXD13 HOXD3 HOXD4 HOXD8 HOXD9 HSF1 HSF2 IFI16 IFIH1 IGBP1 IGF1R IKBKE IKBKG IL27 ING1 INO80D INO80E INSIG1 INSIG2 INSR IQCH IRAK1 IRF1 IRF2 IRF3 IRF4 IRF5 IRF6 IRF7 IRF8 IRF9 IRS1 ITM2B ITPK1 JUN JUNB JUND KCND1 KCND2 KCND3 KCNIP1 KCNIP2 KCNIP3 KCNIP4 KCNMB1 KCNMB2 KCNMB3 KCNMB4 KCNQ1 KDM1A KDM3A KDR KHSRP KIT KITLG KLF1 KLF11 KLF12 KLF15 KLF17 KLF4 KLK14 KMT2A KMT2D KMT2E KRT9 LAIR1 LALBA LATS1 LATS2 LBX1 LEF1 LHX2 LMO2 LONP1 LUC7L3 MACROD1 MADD MAPK10 MAPK8 MAPK9 MAPKAPK5 MAT2B MATK MBTPS1 MBTPS2 MCRS1 MED1 MED10 MED11 MED12 MED12L MED13 MED13L MED14 MED15 MED16 MED17 MED18 MED19 MED20 MED21 MED22 MED23 MED24 MED25 MED26 MED27 MED28 MED29 MED30 MED31 MED4 MED6 MED7 MED8 MED9 MEF2A MEF2C MEF2D MEN1 MEOX2 MESP1 MEX3A MEX3B MEX3D MKNK2 MOB1A MOB1B MPL MRTFA MSX1 MSX2 MTA2 MTERF2 MTERF3 MTF1 MVK MYL1 MYL12A MYL12B MYL2 MYL3 MYL4 MYL5 MYL6 MYL6B MYL9 MYLIP MYOG MYRF MZF1 NAE1 NANOG NBEA NCAPD2 NCAPD3 NCAPG NCAPG2 NCAPH NCAPH2 NCOA1 NCOR1 NCOR2 NEDD8 NEO1 NEUROD1 NEUROG1 NFATC1 NFATC2 NFIL3 NFKB1 NFKBIL1 NFRKB NHERF1 NHERF4 NKRF NKX2-1 NKX2-5 NKX3-1 NKX6-1 NKX6-2 NKX6-3 NLK NME1 NME1-NME2 NME2 NNAT NOX5 NPAS1 NPAS3 NPW NR1D1 NR1D2 NR1H2 NR1H3 NR5A2 NTS OTP OTUB1 OTUB2 OVOL2 PAAF1 PABPC1 PABPC3 PABPC4 PABPC5 PAK1IP1 PAK4 PALM2AKAP2 PAX2 PAX6 PAX8 PDCD2 PDGFRA PDGFRB PDZK1 PER1 PER2 PFKFB4 PHB1 PHKB PHOX2A PHOX2B PIK3AP1 PIK3C2A PIK3CA PIK3CG PIK3R1 PIK3R2 PIK3R4 PIK3R5 PIK3R6 PIKFYVE PIRT PITX2 PJA2 PKIA PKIB PKIG PLK1 POLA1 POU5F1 POU5F2 PPARG PPP1CA PPP1CB PPP1CC PPP1R11 PPP1R14C PPP1R2 PPP1R7 PPP1R8 PPP2R1A PPP2R1B PPP2R2A PPP2R2B PPP2R2C PPP2R2D PPP2R3A PPP2R3B PPP2R5A PPP2R5B PPP2R5C PPP2R5D PPP2R5E PPP3R1 PPP3R2 PPP4R1 PPP4R2 PPP4R3A PPP4R3B PPP4R4 PPP6C PPP6R1 PPP6R2 PPP6R3 PRDM5 PRDX5 PRKACA PRKACB PRKAR1A PRKAR1B PRKAR2A PRKAR2B PRKCD PRKCSH PRKD2 PRKG1 PRKX PROP1 PROX1 PRPSAP1 PRPSAP2 PSMA2 PSMC1 PSMC2 PSMC3 PSMC4 PSMC5 PSMC6 PSMD1 PSMD10 PSMD12 PSMD13 PSMD2 PSMD3 PSMD5 PSMD6 PSMD7 PSMD8 PSMD9 PSMF1 PTGES3 PTPA PTTG1 PURA PURB PYGB PYGL PYGM RAB32 RAB3GAP2 RAF1 RANGAP1 RAP1GAP RAP1GAP2 RARA RBBP5 RBPJ RCOR1 RELA RESP18 REST RFX1 RFX3 RFX5 RFX6 RFXAP RGS7BP RHOXF1 RIGI RIPK1 RNF10 RPL7 RPS6KA1 RPS6KA2 RPS6KA3 RPS6KB1 RPS6KB2 RPS6KC1 RTN4 RUNX1 RUNX2 RUNX3 RXRA RXRB RYR2 S1PR5 SAP130 SATB2 SAV1 SCAPER SCIN SGK1 SGK2 SGK3 SH3BP5 SH3KBP1 SHOC2 SHOX SHOX2 SIPA1 SIRT1 SIX1 SIX5 SKIL SLC26A8 SLC7A2 SLX4 SMAD3 SMAD4 SMAD6 SMAD7 SMARCA2 SMARCA4 SMDT1 SMN1 SMPX SOX10 SOX11 SOX12 SOX17 SOX18 SOX2 SOX4 SOX5 SOX6 SOX7 SOX9 SP1 SPG21 SPHKAP SPN SRC SREBF1 SREBF2 SRF SRPK1 STAP2 STAR STAT3 STK17A STK3 STK4 STXBP5 SUDS3 SYT1 SYT2 TAF1 TAF2 TAF5 TAF7 TAF9 TAL1 TBK1 TBL1X TBL1XR1 TBL1Y TBP TBX15 TBX18 TBX20 TBX21 TBX5 TCF12 TCF20 TCF3 TCF7 TCF7L1 TCF7L2 TEAD1 TEAD2 TEAD3 TEAD4 TFAP2A TFAP2C TFAP2D TFAP4 TFE3 TFEB TFPT TFRC THRA THSD4 TICAM1 TNF TNK1 TNNC1 TNNC2 TNNI1 TNNI2 TNNI3 TNNT1 TNNT2 TNNT3 TP53 TP53INP1 TP63 TP73 TTN TXK TXNDC2 UBA3 UBLCP1 UCHL1 UCHL5 ULK1 ULK2 USP10 USP13 USP22 USP44 USP48 USP8 USP9X USP9Y VAC14 VAX1 VAX2 VTCN1 VWCE WDR82 WLS WNT1 WNT11 WNT5A WT1 WTAP WWTR1 XRCC5 XRCC6 YAP1 YY1 ZBP1 ZBTB14 ZC3H8 ZFHX3 ZFP36L1 ZFP41 ZMAT3 ZMYND19 ZNF148 ZNF174 ZNF217 ZNF281 ZNF335 ZNF513 ZNF593 ZNF639 ZNF746
Column: Table1.XLSX-Regulatory-Symbol
Caption: Click here for additional data file

Genes (408): ABCC8 ABCC9 ACTN1 ACTN2 ADRA2C AKAP6 AKAP7 AKAP9 ANK2 ANK3 ANKRD36C ANO6 AOC1 AOC3 AQP1 ARRB1 ARRB2 ASIC1 ASIC2 ASIC4 ASIC5 ASPH ATP2B4 C12orf76 CABP1 CACNA1A CACNA1B CACNA1C CACNA1D CACNA1E CACNA1F CACNA1G CACNA1H CACNA1I CACNA1S CACNA2D1 CACNA2D2 CACNA2D3 CACNA2D4 CACNG5 CALHM1 CALHM2 CALHM3 CALHM4 CALHM5 CALHM6 CALM1 CALM2 CALM3 CAMK2D CASK CASQ1 CASQ2 CASR CATSPER1 CATSPER2 CATSPER3 CATSPER4 CAV3 CDH5 CFTR CHERP CHP1 CHRFAM7A CHRNA1 CHRNA10 CHRNA2 CHRNA3 CHRNA4 CHRNA5 CHRNA6 CHRNA7 CHRNA9 CHRNB1 CHRNB2 CHRNB3 CHRNB4 CHRND CHRNE CHRNG CIB1 CLCA2 CLCC1 CLCN1 CLCN2 CLCN3 CLCN4 CLCN5 CLCN6 CLCN7 CLCNKA CLCNKB CLIC1 CLIC2 CLIC3 CLIC4 CLIC5 CLIC6 CNGA1 CNGA2 CNGA3 CNGA4 CNGB1 CRISP2 CTNNB1 CYBB DDI2 DIAPH1 DLG1 DLGAP2 DLGAP3 DLGAP4 ENKUR ENSA FGF12 FGF13 FHL1 FKBP1A FKBP1B FXYD1 FXYD2 FXYD3 FXYD4 FXYD5 FXYD6 FXYD7 FYN GABRA1 GABRA2 GABRA3 GABRA4 GABRA5 GABRA6 GABRB1 GABRB2 GABRB3 GABRD GABRE GABRG1 GABRG2 GABRG3 GABRP GABRQ GABRR1 GABRR2 GABRR3 GAS6 GJA1 GJC1 GJD3 GLRA1 GLRA2 GLRA3 GLRB GOPC GPD1L GPHRA GPHRB GRIA1 GRIA2 GRIA3 GRIA4 GRID1 GRID2 GRIK1 GRIK2 GRIK3 GRIK4 GRIK5 GRIN1 GRIN2A GRIN2B GRIN2C GRIN2D GRIN3A GRIN3B GRM7 HCN1 HCN2 HCN3 HCN4 HOMER1 HPCAL4 HRC HSP90AA1 HSP90AB1 HTR2C HTR3A HTR3B HTR3C HTR3D HTR3E HVCN1 ID2 IL16 IPPK ITGAV ITPR1 ITPR2 ITPR3 JPH2 KCNA1 KCNA10 KCNA2 KCNA3 KCNA4 KCNA5 KCNA6 KCNA7 KCNB1 KCNB2 KCNC1 KCNC2 KCNC3 KCNC4 KCND1 KCND2 KCND3 KCNE2 KCNE5 KCNF1 KCNG1 KCNG2 KCNG3 KCNG4 KCNH1 KCNH2 KCNH3 KCNH4 KCNH5 KCNH6 KCNH7 KCNH8 KCNIP1 KCNIP2 KCNIP3 KCNIP4 KCNJ11 KCNK10 KCNK12 KCNK13 KCNK15 KCNK16 KCNK17 KCNK2 KCNK3 KCNK4 KCNK5 KCNK7 KCNK9 KCNMA1 KCNMB2 KCNN2 KCNQ1 KCNQ2 KCNQ3 KCNQ4 KCNQ5 KCNS1 KCNS2 KCNS3 KCNT1 KCNU1 KCNV1 KCNV2 KLHL3 LRRK2 LYN MCUB NALCN NCS1 NEDD4L NHERF4 NNAT NOS1 NOX1 NOX5 NRXN1 NRXN2 NRXN3 P2RX1 P2RX2 P2RX3 P2RX4 P2RX5 P2RX6 P2RX7 PACS1 PACS2 PANX1 PDE2A PDE4B PDE4D PDZK1 PHPT1 PIAS3 PIEZO1 PIEZO2 PKD1 PKD1L2 PKD2 PKD2L1 PKD2L2 PKDREJ PKP2 PLLP PPP1R9B PPP5C PRF1 PRKAR2A PRKCB PRKCE PRKCSH PRKCZ PTK2B PYCARD RACK1 RANGRF RASA3 REST RIMS1 RIMS2 RIMS3 RIMS4 RYR1 RYR2 RYR3 S100A10 SCN10A SCN11A SCN1A SCN2A SCN3A SCN3B SCN4A SCN4B SCN5A SCN7A SCN8A SCN9A SCNN1A SCNN1B SCNN1D SCNN1G SGK1 SGK2 SGK3 SIGMAR1 SLC24A2 SLC30A1 SLC4A11 SLC8A1 SNTA1 SRC SRI STEAP1 STIM1 STIM2 STX1B TAS2R4 TAS2R43 TCAP TMC1 TMC2 TMC3 TMC4 TMC5 TMC6 TMC7 TMC8 TMEM37 TMEM38A TMEM38B TNNI3 TPCN1 TPCN2 TPTE TPTE2 TRAPPC2 TRDN TRPA1 TRPC1 TRPC3 TRPC4 TRPC5 TRPC6 TRPC7 TRPM1 TRPM2 TRPM3 TRPM4 TRPM5 TRPM6 TRPM7 TRPM8 TRPV1 TRPV2 TRPV3 TRPV4 TRPV5 TRPV6 TTYH1 USP10 YES1 YWHAE YWHAH ZACN ZP3
Column: Table1.XLSX-Ion_channel-Symbol
Caption: Click here for additional data file

Genes (855): ACER2 ACKR3 ACOT8 ACTL6A ACTL6B ADA2 ADAM22 ADAMTS1 ADARB1 ADNP AEBP1 AGGF1 AGTR2 AGTRAP AIF1 AIMP1 AJUBA AKT1 AKT2 AKT3 ALK ALOX12 ALOX15 ALOX15B AMBRA1 AMOTL2 ANGPT1 ANGPT2 ANGPTL4 ANGPTL6 ANGPTL8 ANP32A AOC1 APEX2 APIP APPL1 APPL2 AR ARHGEF39 ARID1A ARID1B ARID5B ASAP3 ASXL1 ASXL2 ATAD2 ATF1 ATF2 ATG13 ATG5 AXL BATF2 BCAR3 BCL3 BCL6 BIRC2 BIRC3 BIRC5 BIRC7 BLCAP BLOC1S2 BMX BRCA2 BRINP1 BRINP2 BRINP3 BTG1 BTN1A1 BTN2A1 BTN2A2 BTN3A1 BTN3A2 BTN3A3 BTNL2 BTNL3 C18orf54 C1orf56 CA9 CACUL1 CAPRIN1 CARD11 CAV1 CBFA2T3 CBLB CCAR1 CCDC88A CCHCR1 CCKBR CCL14 CCL16 CCL20 CCL23 CCN1 CCN2 CCND2 CCNDBP1 CCNG1 CCNQ CCR1 CCR5 CD101 CD164 CD200 CD209 CD24 CD274 CD28 CD320 CD40LG CD47 CD5 CD69 CD70 CD72 CD80 CD86 CDC20 CDC34 CDC6 CDCA4 CDCP1 CDH1 CDK1 CDK14 CDK2 CDK3 CDK4 CDK5RAP3 CDK6 CDKN1A CDKN1C CDKN2A CDKN2C CDX2 CEBPB CENPF CFB CHAD CHAF1A CHEK1 CHERP CHP2 CHTF18 CHTF8 CIB1 CILP CIRBP CITED2 CLEC11A CLEC7A CLIC4 CLN8 CLU CNOT6 CNOT6L COL18A1 COL4A1 COL4A2 COL8A1 COL8A2 CREB3 CRLF2 CRNN CSE1L CSF1 CSF1R CSF2RA CSF3R CSPG4 CSRP2 CUL3 CUL7 CUZD1 CXADR CXCL14 CXCL2 CXCR3 CYLD CYSLTR1 DAB2IP DACH1 DACH2 DBF4 DBF4B DDIT3 DDIT4 DDR1 DDR2 DDX11 DDX39A DDX6 DEAF1 DERL2 DHPS DIPK2A DIS3L2 DISC1 DKC1 DLC1 DLEC1 DLG1 DLG3 DLL4 DLX5 DMRT1 DOK2 DONSON DPF1 DPF3 DPP4 DPT DRD3 DRG2 DSG4 DTL DYNAP DYRK1A DYRK2 E2F1 E2F2 E2F3 E2F4 E2F5 E4F1 EBAG9 EBI3 ECM1 ECT2 EGR1 EHF EIF1AD EIF2AK2 ELF4 ELN EMP3 ENG ENPP2 ENPP4 ENTPD5 EOMES EP300 EP400 EPB41L3 EPCAM EPHA1 EPHA2 EPHB1 EPHX2 EPOR EPS15 ERBB4 EREG ERF ERRFI1 ESR1 ETS1 ETV3 EXTL3 EYA3 FANCL FER FERMT1 FGD5 FGF10 FGF16 FGF18 FGF22 FGF3 FGF4 FGF5 FGF6 FGF7 FGF8 FGF9 FGFR1 FGFR2 FGFR3 FGFR4 FGFRL1 FHIT FIGNL1 FILIP1L FKBP3 FLT1 FLT3 FLT3LG FLT4 FOLR1 FOS FOXL1 FOXM1 FRK FSTL1 FYN FYRD1 GAB2 GAPT GAREM1 GATA6 GCG GDF6 GDF9 GFI1 GH1 GH2 GLI1 GLI3 GLMN GLS2 GLUL GMFB GNL3L GPER1 GPR132 GRB7 GREB1 GRN HBEGF HCK HDGFL3 HEMGN HEPACAM HILPDA HIP1 HMGA1 HPGD HSPA9 HTR2B HUWE1 ICOS ICOSLG ID3 IFI16 IFIT3 IGF1 IGF1R IGF2 IGFBP1 IGFBP2 IGFBP3 IGSF8 IKZF3 IL10 IL11 IL11RA IL12RB2 IL15 IL17F IL1A IL1B IL2 IL21 IL26 IL27 IL34 IL4R IL7 ILKAP ING4 INPP5D INSC INSM1 IRF1 IRF4 IRF6 IRS4 ISG15 ITGB1 ITGB1BP1 ITGB4 ITK JAML JARID2 JTB KANK2 KAZALD1 KCNN4 KCTD11 KDM2B KDM5B KDM8 KDR KHDRBS3 KISS1 KIT KITLG KLHL41 KLK8 KLRB1 KMT5A KRIT1 KRT17 KRT2 L3MBTL1 LAIR1 LATS1 LATS2 LECT2 LEF1 LEMD3 LGALS1 LGALS9 LGMN LIMD1 LIMS1 LLGL1 LMNA LPIN1 LRRFIP1 LST1 LTF LY75 LYN LYRM1 LZTS1 MACC1 MADD MAGED1 MANF MAP2K1 MAP3K11 MAPK10 MAPK11 MAPK12 MAPK14 MAPK7 MAPK8 MAPK9 MARVELD1 MATK MBP MCC MCL1 MCM3 MCM3AP MCRS1 MDK MDM2 MECOM MED1 MEF2C MEGF10 MELK MEN1 MET MFN2 MINDY3 MITF MKI67 MNT MOB1A MOB1B MRAS MS4A1 MSI1 MSI2 MST1R MTCP1 MTMR6 MTPN MTUS1 MUC20 MUC4 MYB MYBL1 MYBL2 MYC MYT1 NAA35 NACC1 NANOG NANOGP8 NANOS3 NAP1L1 NASP NCBP1 NCBP2 NCCRP1 NCOA4 NCOR2 NDP NDUFAF4 NECTIN3 NEDD9 NEIL3 NENF NEO1 NES NF2 NFATC1 NFATC4 NGF NKX3-1 NME1 NOP2 NOTCH1 NOTCH2 NOTCH3 NOTCH4 NOX5 NPDC1 NPM1 NPPC NR0B2 NR1D1 NR2C1 NR3C1 NRG1 NSUN2 NTRK1 NTRK2 NUAK1 NUCLEOLIN NUDC NUDT6 NUMB NUMBL OLFM4 OSGIN1 OSM PAFAH1B1 PAK1 PAK2 PAK4 PAK5 PANK1 PARP10 PAX3 PAX7 PAXBP1 PBRM1 PCGF1 PCGF2 PCNA PDCD10 PDCD1LG2 PDCD2 PDCD6IP PDGFA PDGFB PDGFC PDGFD PDGFRA PDGFRB PDK1 PDK2 PDK4 PDPK1 PDPN PDX1 PEMT PEX11A PEX11B PF4 PGF PGR PHACTR4 PHB1 PHF10 PHIP PHLPP1 PHLPP2 PID1 PIK3CA PIK3CB PIK3CD PIK3CG PIM1 PIM2 PINX1 PITX2 PIWIL2 PKM PLA2G1B PLA2R1 PLAG1 PLCD4 PLSCR1 POC1B PODN POLD1 PPARA PPARD PPARG PPP1R26 PPP1R8 PPP2R5C PRAME PRDM6 PRKAA1 PRKAA2 PRKAB1 PRKAB2 PRKACB PRKAG1 PRKAG2 PRKAG3 PRKCA PRKCB PRKCH PRKCQ PRKCZ PRKD1 PRKD2 PRKX PRMT2 PRMT5 PROK1 PRR15 PRUNE1 PSCA PSMA7 PTBP3 PTGS1 PTH2 PTK2 PTK6 PTK7 PTN PTOV1 PTP4A1 PTP4A3 PTPN2 PTPRB PTPRJ PTPRU PTPRZ1 PUM1 PUM2 RAB25 RAB3GAP1 RAB3GAP2 RABL6 RACGAP1 RAD23A RAF1 RALA RALB RAPGEF2 RASL10A RASSF1 RAX REG1A REG3A REG3G RERG RET RFC2 RFC3 RFC4 RFC5 RGS1 RHBDF1 RHBDF2 RHOH RIT1 RNF126 RNF13 RNF139 ROGDI ROMO1 ROS1 RP9 RPL35A RPRD1B RPS6 RPS6KA1 RPS6KA2 RPS6KA3 RPS6KB1 RPS6KB2 RPS6KC1 RRM2B RUVBL1 S100A14 S100A6 S100P S1PR2 S1PR3 SAFB SAFB2 SAMSN1 SAV1 SBDS SCIN SCRIB SELENOK SEMA5A SERPINB13 SGK1 SGK2 SGK3 SH2D2A SH2D4A SH3BP4 SHCBP1 SHMT1 SHMT2 SIGLEC7 SIGMAR1 SIPA1 SIRPG SIRT4 SIX1 SLC12A8 SLC7A5 SMARCA2 SMARCA4 SMARCB1 SMARCC1 SMARCC2 SMARCD1 SMARCD3 SMARCE1 SMOC2 SNAI2 SNRK SP6 SPZ1 SRA1 SRMS SRPK1 SRRT SRSF3 STARD13 STAT5A STAT5B STEAP4 STIL STK11 STK3 STK4 STOML2 SULF1 TBATA TBK1 TCL1A TEAD1 TEAD2 TEAD3 TEAD4 TEC TEK TES TF TFDP1 TFDP2 TGFA TGFB1 TGFB1I1 TGFBR1 TGFBR2 THAP1 THBS4 THOC1 THPO TIMD4 TKTL2 TM4SF4 TMEFF2 TMEM127 TMEM250 TMEM8B TMUB1 TNF TNFRSF10B TNFRSF12A TNFRSF21 TNFRSF9 TNFSF11 TNFSF12 TNFSF13B TNFSF14 TNFSF18 TNFSF4 TNFSF8 TNFSF9 TNK2 TNS2 TOP2A TOPORS TPD52L2 TPPP3 TRH TRIM24 TRIM33 TRIM71 TRNP1 TRPM4 TRPS1 TRPV3 TSPAN3 TSPAN7 TSPY1 TSPY2 TSPY3 TSPY4 TSPYL2 TTK TTYH2 UBE2M UBN1 UBTFL1 UCKL1 UGDH UHRF1 UHRF2 UNC45A USP17L1 USP17L2 USP17L3 USP19 USP7 USP8 USPL1 UXT VASH1 VAT1 VAV1 VEGFA VEGFC VEGFD VSIG4 VTCN1 WDR62 WNK1 WNK2 WNK3 WNK4 WNT4 WNT5A WTIP WWC1 WWTR1 XIAP YAP1 YBX1 YME1L1 YPEL3 ZAP70 ZBED1 ZFP91 ZGPAT ZNF16 ZNF185 ZNF217 ZNF256 ZNF268 ZNF3 ZNF317 ZNF335 ZNF35 ZNF423 ZNF580 ZNF703
Column: Table1.XLSX-Cell_growth-Symbol
Caption: Click here for additional data file

Genes (37): ADSL ALDH5A1 ARX ATP1A3 CACNA1A CDKL5 COL4A1 COQ4 DEPDC5 DNM1 FOXG1 GLI2 KCNA2 KCNQ2 KCNQ3 KCNT1 KMT2A LARP7 MMUT NF1 NSD1 PRRT2 RARS2 SCN1A SCN2A SCN3A SCN4A SCN8A SIK1 SLC19A3 SLC2A1 SMC1A SYNGAP1 TPP1 TSC1 TSC2 YY1
Column: Table3.XLSX-Sheet1-Unnamed_2
Caption: Click here for additional data file

Paper: PMC8725238
